Gene lists read by software from the paper's tables and supplementary files (Rummagene). Names were converted to human gene symbols, whatever the organism studied; row order is not kept.

Genes (9): C12orf57, C2, C3, C4A, C5, C7, C9, PLAC8, SUPT20H
Column: main.nxml-Table_1-Sustainability

Paper: PMC11328039
